Paper: PMC12256180
Gene lists read by software from the paper's tables and supplementary files (Rummagene). Names were converted to human gene symbols, whatever the organism studied; row order is not kept.

Column: etat-06-1002330.nxml-Table_3-Gene; 1002330_sup_1.xlsx-mutations_oligos-Unnamed_4
Genes (49): PFKL, DGKI, CLK4, ROR1, ROCK1, IGF1R, RIOK1, TGFBR1, PI4KA, TRPM7, FASTK, PDK1, SMG1, NLK, STK11, MAP3K1, FRK, AK3, MAST2, UHMK1, JAK3, CDK9, PIK3C3, PIK3C2B, SPEG, DMPK, BMP2K, MAPK10, RPS6KB2, TBCK, CLK1, ATR, MAK, CDK5, STK25, CDK18, ADCK2, XYLB, EPHB4, PBK, MAST3, ACVR2A, PTK2, CDK8, FGGY, LCK, AKT2, SLK, ERN2

Column: etat-06-1002330.nxml-Table_4-Gene
Genes (22): HK3, CDK11B, PIK3R1, CMPK2, ROS1, TNNI3K, STK32B, CAMK1G, FGFR4, EPHA8, WNK2, MAST1, ERBB2, MAP2K6, LTK, GRK1, MOS, PRKCG, LRRK2, PIM3, ITPKC, TTBK1

Column: 1002330_sup_1.xlsx-kinome_high_expression_panel-Unnamed_1; 1002330_sup_1.xlsx-kinome_high_expression_panel-Unnamed_2
Genes (207): CMPK1, ROCK2, PIK3C2B, SEPHS1, PTK2, MARK3, CAMK2D, CLK3, MKNK2, CSNK1E, PEAK1, ARAF, CSNK2B, PI4KB, OXSR1, STK10, PRKAR1A, MARK2, TRIO, HIPK3, FYN, IRAK1, PAK2, PFKL, PRKAA1, PNKP, BRAF, RAF1, PAK4, STK4, SGMS2, PIKFYVE, PI4K2A, CSK, YES1, IRAK3, TLK1, FGFR1, DAPK1, MAP4K3, MAP3K3, CDC42BPB, PPIP5K2, CSNK1D, PRKDC, MAP3K13, MAPK14, PDGFRB, HK3, ITPKC, TBK1, TAOK3, HCK, AK2, STK17A, MET, DYRK1A, LTK, GRK2, GUK1, MAP2K2, TK2, MAP3K8, TGFBR1, FGR, AK1, AK6, CDK13, ACVR1, STK3, CMPK2, DAPK2, LATS2, MAP3K11, CLK2, DGUOK, BMP2K, NAGK, FLT4, CLK1, PRKCD, JAK1, RIPK1, PRKCZ, RPS6KB1, NMRK1, PDGFRA, RPS6KA1, STK40, CSNK1G3, PMVK, CDK9, PAPSS2, ADPGK, ADK, AKT2, DAPK3, SNRK, ETNK1, SGK1, PIM1, NEK6, GAK, PKN1, LRRK2, UCKL1, VRK2, PRKD1, IP6K2, PLK3, IKBKB, CIITA, CDK11A, AKT1, MAP3K6, BCKDK, PGK1, NME1, MINK1, PIK3C2A, EGFR, PI4K2B, CDK17, MAP3K7, ROCK1, PKM, EPHB4, CDK2, PDXK, RPS6KA3, PIK3C3, PIP5K1A, MAPK1, NEK7, PRPS1, ACVRL1, RIPK2, PANK2, MAP4K5, PRKCH, HK2, PFKFB3, FAM20B, CSNK1A1, EIF2AK4, CHUK, PKN2, PLK2, PIK3R5, ROS1, UHMK1, TGFBR2, MAGI3, TEK, FGFR4, MAPKAPK5, PIK3R1, SLK, NME3, COASY, ERBB2, HK1, GRK5, STK17B, TAOK2, PRKCI, MAPKAPK2, RPS6KA2, PRKCE, MKNK1, CSNK2A1, BAZ1B, SRPK1, CSNK2A2, MAPK3, LYN, TYK2, PIP4K2C, PDK4, STK24, MAP2K1, PAPSS1, TIE1, NME2, CDK16, CDK4, LIMK2, MAP3K2, NUAK2, PRKAB1, AXL, JAK2, HIPK1, CSNK1G2, STK38, PRKG1, MAP3K4, AK3, BMPR2, IP6K1, NADK, PRKD3, PIM3, PRKD2, PRKACA, ILK, MAP2K3

Column: 1002330_sup_1.xlsx-kinome_low_med_expression_panel-Unnamed_1
Genes (442): EPHA6, PIK3CD, PIK3R4, FN3KRP, MAPK6, PHKG2, MARK1, NME6, CDK5R1, DGKK, MAP2K7, CDKL2, MAPK4, TKFC, LCK, TESK2, IRAK2, INSRR, PRKAR1B, NEK8, FASTK, CDK5, PRKACG, PANK1, EPHA7, SBK1, PASK, BMPR1B, MYLK3, AAK1, FGFR2, MOS, CHEK1, CDKL3, PLK1, IPPK, IDNK, PDK1, MYO3B, CAMK1, PIK3C2G, DGKQ, TRPM6, GCK, MAK, CDKL1, GRK1, VRK1, STK32B, ATR, PRKACB, PKMYT1, RET, MAPKAPK3, PDIK1L, DTYMK, WHR1, CERK, LRGUK, PIP5K1C, RIPK4, SHPK, TSSK1B, COQ8B, NADK2, CDC7, CDK7, SYK, UCK2, CKMT1B, CDKL4, TSSK6, BRSK1, HIPK4, TEC, PRKG2, ETNK2, LATS1, XYLB, CHEK2, CAMK1G, PRKAG1, PRKAG3, PIP5K1B, MAPK12, KSR1, MAP3K1, SPHK1, TAF1, INSR, MYLK2, MAP3K5, CKS2, IKBKE, IPMK, CKB, EPHB1, ERN2, TRPM7, CDK12, NLK, PIK3CB, PKLR, STK39, DOLK, MST1R, STK16, DSTYK, GALK2, MAP3K19, NEK5, STK38L, SGK3, TNK2, STK33, STK36, GRK4, WNK4, NEK11, MAST2, STK25, VRK3, NEK2, MYO3A, ULK1, CSNK2A3, TNNI3K, RIPK3, PGK2, RBKS, BUB1, PIK3R2, PFKFB4, PSKH1, FLT1, PSTK, CIT, MERTK, TSSK3, AURKB, TXK, RPS6KL1, CDK8, MAPK10, MAPK7, ULK2, MAP4K2, DGKH, GALK1, MAP4K4, LRRK1, MYLK4, SMG1, DGKE, DCLK3, PIP4K2A, CSF1R, PIK3CG, PRKAB2, CAMK2B, CAMKK1, CDK1, ERN1, TNIK, ZAP70, PRKAG2, EPHB3, ANKK1, NIM1K, GK5, NME7, ITPKA, TAOK1, ERBB4, LMTK1, PANK3, MAST4, DDR1, PFKP, MAP2K6, ITK, FLT3, EPHB2, CDK5R2, CSNK1A1L, PFKFB2, SRPK2, TP53RK, PCK1, RPS6KA5, EPHA10, ROR1, CDK3, TBCK, WEE2, CHKA, IP6K3, CAMKK2, SIK1, SRC, DCLK2, CDK11B, ULK4, MAP2K5, STYK1, HASPIN, AKT3, HUNK, TNK1, PIK3CA, TTN, DGKG, UCK1, LOC102724428, PNCK, TTBK2, STK26, MAST1, RPS6KC1, DGKB, PBK, PAK3, PDK2, JAK3, CAMK2G, GK2, CDK15, RIOK1, BMX, MAP3K21, TK1, RPS6KA6, KALRN, PDPK1, GRK3, PRKAA2, CKMT1A, BCR, FGFR3, FRK, CAMK1D, PRP4K, DGKI, DDR2, PAK5, ADCK2, PRPS1L1, GK3, ADCK5, STK32A, PRKCA, PINK1, RPS6KB2, MAPK8, MAP3K20, CSNK1G1, CDK6, FGGY, PRPS2, SGK2, PFKFB1, PFKM, DCK, MAST3, GK, SBK2, CDK10, ALPK1, MAP3K9, EIF2AK2, SPHK2, STK11, EPHA1, ERBB3, PLK4, EIF2AK3, ACVR1B, BTK, RIOK2, CDK20, ABL1, MUSK, EEF2K, MAPK11, PIP4K2B, CAMK4, NEK9, TESK1, KIT, SIK3, RYK, MAP3K15, ACVR2B, WNK3, PDK3, PIK3R6, MVK, MOK, NUAK1, AURKC, PSKH2, TTBK1, CDK14, STK32C, PIM2, MAP3K14, DGKZ, KDR, BMPR1A, CHKB, AGK, HKDC1, SEPHS2, LIMK1, CKS1B, MATK, NEK1, CDC42BPA, PRKAR2A, TYRO3, CLK4, PI4KA, ACVR1C, SRMS, STK35, NTRK1, AK5, LMTK2, GRK6, PKN3, DYRK3, PKDCC, MAPK15, ACVR2A, ALPK3, CKMT2, ATM, PTK6, ROR2, ABL2, NEK3, EPHA4, STK31, PIP5KL1, MTOR, AK8, FN3K, HYKK, TTK, MARK4, NEK10, EPHA8, AMHR2, DCAF1, CKM, NMRK2, COQ8A, NOL9, IGF1R, AURKA, ALK, ULK3, ALDH18A1, AK7, DGKD, EPHA5, GLYCTK, FAM20C, NTRK3, DMPK, EPHA3, PLK5, CDK18, RIOK3, NEK4, CAMK2A, PRKX, CDC42BPG, GRK7, BUB1B, ALPK2, WNK2, KHK, PRKCB, FES, TSSK4, DYRK1B, NTRK2, ITPK1, RFK, CDK19, MYLK, PAK1, POMK, MAPK9, DYRK2, BLK, MAP3K10, CLP1, PRKCQ, NRK, CDKL5, NME4, ADCK1, FER, LMTK3, SBK3, CASK, FCSK, PHKG1, MAP3K12, DCLK1, RPS6KA4, MAP2K4, HIPK2, PTK2B, DYRK4, TPK1, TLK2, SPEG, MAPK13, MASTL, PRKCG, SIK2, KSR2, OBSCN, WEE1, PPIP5K1, AK9, IRAK4, BRSK2, ITPKB, MAGI2, SRPK3, EPHA2, MELK, TSSK2, DGKA, AK4, GNE, MAP4K1, CILK1

Column: 1002330_sup_1.xlsx-kinome_low_med_expression_panel-Unnamed_2
Genes (441): STK38L, NLK, STK31, TRPM6, CKS2, HYKK, FGFR2, WNK4, DCLK2, RIOK1, CDK15, PLK1, CKS1B, KHK, AK7, PIK3CB, SBK2, CHKA, MATK, NEK1, NEK11, MAPK10, ADCK2, EIF2AK3, MAP3K19, MAP3K10, PRKCB, EPHA5, NTRK1, GRK4, ATM, STK35, CDK7, TAOK1, MST1R, TTK, FGFR3, MAPKAPK3, POMK, RPS6KA6, PFKFB4, MAP3K1, NEK9, PCK1, BLK, CSNK1G1, NIM1K, SRPK3, IRAK4, SRMS, MAPK11, PRKCQ, TSSK4, KDR, STK11, TESK2, IPPK, GRK6, ALPK1, DYRK4, DMPK, MYLK, ETNK2, CAMK2G, GCK, SMG1, TTN, CHEK2, PIP5K1C, NME7, MASTL, ULK4, CDK20, ULK1, LCK, CDKL5, MAK, PRPS1L1, HKDC1, CKMT2, PASK, ACVR1C, WEE1, RPS6KA5, CAMK2A, MAP3K9, ALK, NADK2, SRC, MAP4K4, TLK2, SIK1, VRK1, IKBKE, CDC42BPA, MYO3A, EPHA10, PRKCA, RPS6KA4, PRPS2, EPHA8, PRKAR2A, FN3KRP, AK8, CDK8, AURKB, TSSK2, PGK2, FGGY, CDKL1, TYRO3, GK2, PBK, ATR, STK32A, PIK3CA, AMHR2, JAK3, PRP4K, CDK6, GRK3, MAPK13, TKFC, PRKG2, SHPK, FLT3, NOL9, PFKP, MERTK, IP6K3, PIK3CD, PFKFB2, CHEK1, STK33, ERN1, PFKFB1, MAPK8, CAMK4, STK32B, BUB1, CDK5R1, TEC, SEPHS2, CDK1, CAMK1D, DSTYK, STK16, BMPR1A, IRAK2, RYK, ULK3, MYLK2, MAP3K15, KIT, IGF1R, PSTK, PRKACG, EPHB3, ACVR2B, FER, EPHA7, TTBK1, NUAK1, MTOR, TSSK6, EPHA1, RET, LIMK1, RBKS, PIP4K2A, MAPK6, TNK2, SIK3, CASK, STK32C, RIOK3, PIK3R4, NTRK3, NEK2, MAP3K5, GK, ZAP70, EIF2AK2, TNNI3K, SBK3, CAMK1, PHKG1, DYRK3, MAPK15, AK5, BMPR1B, GK5, BRSK2, ACVR2A, MAST2, WNK3, NTRK2, VRK3, DGKE, AK9, MAPK7, NEK5, IPMK, LRRK1, TNK1, GALK1, CDKL2, PRKCG, CHKB, FES, PIP5KL1, MAP2K7, DGKI, PAK1, PRKACB, MAP2K6, CDK3, ERBB3, STK26, TNIK, ERBB4, PTK6, GK3, PRKAG2, PDK2, ROR2, KSR1, SGK3, ITK, STK36, CDC7, AAK1, ANKK1, PKLR, ITPKB, PDK3, PSKH1, NRK, CILK1, CDK5, MELK, PIM2, DCLK1, RIPK4, MAPK9, STK39, GALK2, DGKZ, MOK, AURKA, DDR1, PKDCC, MUSK, WHR1, SGK2, DCK, AK4, MAGI2, CLK4, CDK19, PKN3, CAMKK1, CAMK1G, EPHB1, PIK3R2, PIP4K2B, MAP2K4, TAF1, LRGUK, ULK2, BUB1B, HASPIN, PFKM, LMTK3, TSSK3, LMTK2, MAP4K2, TK1, MAP3K20, ALPK3, CDC42BPG, MAST1, PKMYT1, CDK5R2, BRSK1, OBSCN, MAST3, LATS1, PAK6, GRK7, CDK11B, STK25, PRKAR1B, DYRK1B, XYLB, RFK, AKT3, COQ8A, BCR, PIK3R6, HIPK2, PLK5, SRPK2, TRPM7, CAMK2B, DCLK3, RPS6KL1, PANK3, PLK4, PPIP5K1, ACVR1B, DOLK, ADCK5, COQ8B, CDK14, FCSK, PSKH2, PTK2B, MVK, CAMKK2, DGKA, ALPK2, MOS, PIK3C2G, FAM20C, PANK1, FRK, ALDH18A1, UCK1, NME6, PDK1, INSR, NME4, RIPK3, SBK1, PRKAB2, ITPK1, CLP1, EPHA4, MARK1, PINK1, LMTK1, INSRR, MAP3K14, DDR2, TP53RK, EPHA6, CERK, CKMT1A, WEE2, DGKH, CIT, CDKL3, NEK4, MAP3K21, PRKAG3, RPS6KB2, WNK2, MAP4K1, TXK, IDNK, HIPK4, DGKG, FN3K, SPEG, MYLK4, CKMT1B, PHKG2, SPHK1, NMRK2, TPK1, FASTK, ADCK1, NEK3, SPHK2, MAP2K5, HUNK, ROR1, UCK2, PRKAA2, CKB, BMX, CSNK1A1L, EEF2K, DCAF1, DGKD, MARK4, DGKQ, MYLK3, AGK, PIK3CG, MAST4, CSF1R, MYO3B, PRKX, PAK3, RPS6KC1, AURKC, EPHB2, MAP3K12, DGKB, ERN2, SYK, RIOK2, TBCK, ABL1, PAK5, STYK1, CKM, MAPK12, PRKAG1, PDPK1, PIP5K1B, DYRK2, KSR2, MAPK4, TTBK2, PI4KA, CDK10, NEK10, KALRN, PNCK, CDK12, PDIK1L, TSSK1B, DTYMK, ABL2, CDK18, DGKK, SIK2, EPHA3, BTK, GNE, CDKL4, FLT1, GRK1, ITPKA, CSNK2A3, GLYCTK, TESK1, EPHA2

Column: 1002330_sup_1.xlsx-Kinases_alteration-Unnamed_7
Genes (10): MAP2K6, PRKCG, ITPKC, HK3, LRRK2, FGFR4, CMPK2, GRK1, CDK11B, MOS
